Paper: PMC8100051
Gene lists read by software from the paper's tables and supplementary files (Rummagene). Names were converted to human gene symbols, whatever the organism studied; row order is not kept.

Column: fvets-08-639053.nxml--Gened
Caption: a 0.1-Mb region (P = 4.45 × 10−04) close to the FLRT2 gene, respectively (**Table 2**)  The top 10 most significant DE lncRNAs in macrophages ranked by the FDR corrected P-valueTWSG1DPH1FLRT2AKAP12CCDC174BOD1ZNF814ZSCAN4ZBTB38FZD1
Genes (10): AKAP12, BOD1, CCDC174, DPH1, FLRT2, FZD1, TWSG1, ZBTB38, ZNF814, ZSCAN4
